Paper: PMC11599552
Gene lists read by software from the paper's tables and supplementary files (Rummagene). Names were converted to human gene symbols, whatever the organism studied; row order is not kept.

Column: 12672_2024_Article_1201.nxml-Table_1-Gene
Genes (15): ATP5MJ, CLASRP, FAM107B, IL18BP, MAEA, MTFR1L, NAA60, NME6, NUCB2, POMGNT1, RAB6A, RPS15A, SLC75A1, TMEM218, WWOX

Column: 12672_2024_1201_MOESM1_ESM.xlsx-table_s01-symbol
Genes (1832): AAMDC, ABAT, ABCA6, ABCA9, ABCB9, ABCC5, ABCC6, ABCD4, ABHD14A, ABHD14B, ABI1, ABLIM2, ACAA1, ACACB, ACAD11, ACAD9, ACADM, ACADVL, ACAN, ACAT1, ACBD4, ACIN1, ACP2, ACSF2, ACSL1, ACSL5, ACSM2B, ACSM5, ACSS1, ACSS2, ACTR10, ACY1, ACYP2, ADAM15, ADCY3, ADD1, ADGRE2, ADGRL2, ADH4, ADH6, ADK, ADM, ADPRM, AFMID, AGAP4, AK2, AK4, AK5, AKAP8L, AKR1A1, AKT1S1, AKT2, AKT3, ALAS1, ALDH16A1, ALDH1L1, ALDH2, ALDH9A1, ALG1, ALG9, ALKBH8, AMZ2, ANAPC11, ANAPC13, ANG, ANK3, ANKDD1A, ANKRD13A, ANKRD16, ANKRD30B, ANKRD36, ANKRD42, ANKRD49, ANTKMT, ANXA2, ANXA4, AP1B1, AP1G1, AP2B1, AP2S1, AP3D1, AP3M1, AP3S2, APC2, APEX1, APH1A, API5, APIP, APLP2, APOA1, APOA2, APOC1, APOC2, APOLD1, APRT, ARAP1, ARF3, ARFGAP1, ARFIP1, ARFIP2, ARHGAP12, ARHGAP28, ARHGEF1, ARHGEF10L, ARHGEF18, ARHGEF40, ARID4A, ARL1, ARL16, ARL6IP4, ARMC6, ARNT, ARPC4, ARPC4-TTLL3, ARPC5, ARPP19, ARRB1, ARRB2, ARSA, ASB13, ASB8, ASCC2, ASGR1, ASGR2, ASPG, ASPM, ASPSCR1, ATAD1, ATF1, ATF2, ATF5, ATG16L1, ATG16L2, ATG9A, ATIC, ATP1B1, ATP2A2, ATP5F1D, ATP5F1E, ATP5MJ, ATP5MK, ATP5PF, ATP6V0D1, ATP7B, ATXN2, ATXN2L, AUP1, AURKAIP1, AURKB, B4GALT4, BABAM1, BACC1, BACE1, BAD, BAIAP2, BAX, BBS1, BCAM, BCAR3, BCAS3, BCAT2, BCCIP, BCKDHA, BCKDK, BCL2, BCL2L1, BCL2L12, BCS1L, BEND7, BET1L, BICD1, BIN1, BKGD, BLCAP, BLOC1S1, BLOC1S6, BLVRB, BLZF1, BMERB1, BOC, BORCS8, BRD1, BRD4, BRD7, BRPF1, BRWD1, BSCL2, BSDC1, BSG, C12orf75, C12orf76, C15orf40, C15orf61, C1RL, C1orf159, C1orf198, C2CD3, CABIN1, CACNA2D4, CACTIN, CADM1, CALHM2, CALM1, CALML4, CAMK1D, CAMK2G, CAMKK2, CANT1, CAPN10, CAPN12, CAPN3, CAPN5, CAPRIN1, CARD8, CARF, CARS1, CASP1, CASP3, CASP6, CASP7, CASTOR1, CBS, CCAR1, CCDC137, CCDC144A, CCDC198, CCDC28B, CCDC32, CCDC47, CCDC50, CCDC51, CCDC61, CCDC82, CCDC90B, CCL14, CCL4L1, CCNB1IP1, CCNDBP1, CCNL2, CCPG1, CCS, CD151, CD163, CD276, CD302, CD34, CD4, CD46, CD47, CD63, CD8B, CDC16, CDC25B, CDC42SE1, CDCA3, CDH23, CDIPT, CDK10, CDK11A, CDK2AP2, CDK5RAP1, CDKN3, CEACAM1, CENPN, CEP63, CEP70, CERS2, CERS5, CFAP20DC, CFAP44, CFAP68, CFI, CFL1, CFLAR, CHEK1, CHEK2, CHID1, CHMP2A, CHMP2B, CHMP3, CHMP4A, CHP1, CHPF, CHRD, CHTF8, CHURC1, CIAO3, CIC, CIMAP1B, CIRBP, CLASRP, CLBA1, CLCN6, CLDN14, CLDN5, CLDN7, CLN3, CLN6, CLSPN, CMC2, CMSS1, CNIH1, CNN3, CNOT10, CNOT2, COA5, COA6, COASY, COL18A1, COMMD4, COMT, COPE, COPS2, COPS3, COPS7A, COPS7B, COPZ1, COQ6, COQ7, COQ8A, COQ8B, CORO7, COX14, COX16, COX20, COX7A2L, CP, CPAMD8, CPNE1, CPOX, CPPED1, CPSF6, CPSF7, CPT1A, CPT1B, CRACR2B, CRADD, CREB3L4, CREBBP, CRELD1, CRELD2, CREM, CRISPLD2, CRK, CRKL, CRNKL1, CRTC1, CRYAB, CRYL1, CRYZ, CRYZL1, CSAD, CSDE1, CSF1, CSMD2, CSNK1D, CSNK2A1, CTBS, CTCFL, CTDNEP1, CTDSP1, CTNND1, CTPS1, CTSA, CTSC, CUEDC1, CUL3, CUL4A, CX3CL1, CYB561A3, CYB5A, CYB5D2, CYB5R3, CYB5R5, CYBA, CYBC1, CYGB, CYP2D6, CYP2R1, CYP4A11, CYP4A22, CYP4F3, CYTH1, D2HGDH, DAO, DAW1, DAZAP1, DBF4B, DBI, DBNDD1, DCAF11, DCAF5, DCAF6, DCAF8, DCLK1, DCTD, DCUN1D5, DDB2, DDX11, DDX39A, DECR2, DEDD, DEF8, DENND10, DENND2D, DEPDC7, DGCR6, DGCR6L, DGKE, DGKZ, DHPS, DHRS12, DHRS4L2, DHX38, DHX40, DHX8, DIABLO, DIO1, DIP2A, DIS3L2, DLG2, DMAC2, DMAC2L, DMAP1, DNAH14, DNAI4, DNAJA3, DNAJC10, DNAJC11, DNAJC16, DNAJC17, DNAJC4, DNASE1L3, DNM3, DNMT3A, DNPEP, DPH6, DPY19L3, DPY30, DR1, DRAP1, DRC8, DRG1, DRG2, DUS3L, DUSP11, DUT, DYM, DYNC1I2, DYNLRB1, DYRK1B, DYSF, EARS2, EBNA1BP2, EBPL, ECD, ECE2, ECHDC2, ECSIT, EDC3, EDRF1, EEF2KMT, EEIG2, EFCAB11, EFHD1, EGLN3, EHHADH, EI24, EIF1, EIF1AD, EIF2A, EIF2AK2, EIF2AK4, EIF3F, EIF3K, EIF3M, EIF4A2, EIF4ENIF1, EIF4G1, EIF5A, EIF6, EIPR1, ELAC1, ELK4, ELL, ELMOD3, ELOB, ELOVL6, ELP2, ELP4, EMC10, EMC9, EMCN, EML2, EML4, ENDOV, ENO3, ENOSF1, ENSA, ENTPD5, ENTPD6, ENTREP3, EPB41L1, EPB41L5, EPG5, EPHX1, EPN1, EPS15L1, ERBB3, ERC1, ERCC1, ERI2, ERO1B, ERRFI1, ESRP2, ESS2, ETFRF1, ETNK2, ETS2, EVA1A, EVA1C, EVC, EVL, EXOC6, EXOC7, EXT2, F10, F7, FAAP20, FABP1, FADS2, FAF1, FAM107B, FAM110A, FAM186B, FAM204A, FAM219B, FAM47E, FAM76B, FANCA, FANCD2, FANCI, FARP1, FARP2, FARSA, FBH1, FBLN1, FBLN7, FBXL5, FBXO22, FBXO44, FBXO7, FCF1, FCGRT, FDPS, FDXR, FERMT2, FES, FEZ1, FGB, FHIP1B, FHIT, FHL2, FIBP, FICD, FILIP1L, FIP1L1, FITM1, FKBP8, FLAD1, FLNB, FMO5, FN1, FNDC5, FOSB, FOXA2, FOXJ3, FOXRED1, FRA10AC1, FRMD8, FTCD, FTH1, FTO, FUBP1, FUOM, FXR1, FXYD5, FYRD1, GAA, GABARAP, GABARAPL1, GABPB1, GADD45A, GALE, GALK1, GAMT, GARIN2, GAS2, GAS2L1, GAS6, GASK1B, GATB, GATD1, GBA1, GCDH, GCSH, GDAP2, GDPD1, GDPD5, GEMIN2, GEMIN7, GGA3, GGCX, GGT1, GIPC1, GIT2, GK5, GLB1L, GLIPR1, GLMP, GMPPA, GNAS, GNB1, GNB5, GNG5, GOLGA4, GOLT1B, GORASP1, GOSR2, GPALPP1, GPATCH2L, GPATCH8, GPHRA, GPN3, GPR137, GPR75-ASB3, GPRC5C, GPS1, GPS2, GRAMD1A, GRAMD1C, GRAPL, GREB1, GSTM1, GSTM4, GSTO2, GSTP1, GSTZ1, GTF2A2, GTPBP8, GUCD1, GUCY1A1, GUK1, GULP1, H3-3B, HACD3, HACL2, HADH, HAGH, HAL, HAT1, HAUS1, HAUS4, HAX1, HCFC1R1, HDAC10, HDAC11, HDAC7, HDGF, HDHD2, HDHD5, HEMK1, HES2, HEXD, HIBCH, HIF1A, HIRA, HLF, HLTF, HM13, HMGA2, HMGB1, HMGN1, HNF4A, HNRNPA1, HNRNPC, HNRNPF, HNRNPUL1, HOMER2, HOMER3, HP, HPGD, HPS1, HRAS, HSD11B1L, HSD17B14, HSD3B7, HSDL1, HSF4, HSPA8, HTATIP2, HTN3, HYAL1, HYI, HYOU1, IAH1, IDH3A, IFI27L1, IFI35, IFI44, IFIH1, IFNGR2, IFT172, IFT20, IFT25, IFT43, IGFBP2, IHO1, IKBIP, IL10RB, IL17RC, IL18BP, IL1R1, IL1R2, IL1RN, IL32, IL4R, ILF3, ILK, IMMP1L, INF2, ING1, ING2, INO80B, INO80C, INO80E, INPP1, INPP5B, INPP5K, INSR, INTS11, INTS14, INTS4, INTS6, IP6K2, IPO4, IQCK, IQGAP3, IREB2, IRF3, IRF7, IRF9, ISCU, ISOC2, ITGA6, ITGAV, ITGB1BP1, ITGB4, ITGB7, ITIH4, ITPK1, IZUMO4, JAM2, JKAMP, JMJD6, JMJD8, JOSD2, JPH2, JUP, KANSL1L, KANSL3, KAT5, KATNAL2, KBTBD4, KCNMA1, KCTD5, KDM2B, KHK, KIAA0586, KIAA0930, KIF20B, KIF3B, KIFC3, KLC1, KLHL26, KMT5C, KNG1, KRAS, KREMEN1, KTN1, KXD1, L2HGDH, L3HYPDH, LAMA5, LAMTOR1, LAMTOR2, LAMTOR5, LARP1B, LARP4, LARP6, LCLAT1, LCORL, LDAH, LDB1, LDHD, LEF1, LEPR, LETMD1, LGALS1, LGALS3, LGALS3BP, LGALS9, LGALSL, LHPP, LIAT1, LIPC, LIPG, LLGL2, LMBR1L, LONP1, LPCAT3, LRIF1, LRR1, LRRC28, LRRC75B, LRTOMT, LSM7, LSR, LTAP1, LTBP3, LUC7L, LYPLA2, LYRM1, LYRM9, LZIC, MAEA, MAGI1, MAN2A2, MAN2C1, MAP2K6, MAP3K13, MAP4, MAP4K4, MAP7D1, MAPK3, MAPKBP1, MAPRE2, MAPRE3, MARK2, MARK3, MARK4, MASP1, MAST1, MASTL, MAZ, MBD1, MBD6, MBNL2, MCCC1, MCF2L, MCM5, MCRIP1, MCRIP2, MDH1, MDK, MDM2, MECR, MED15, MED17, MED24, MED29, MED8, MEIS2, METTL13, METTL21A, METTL23, METTL26, METTL9, MFF, MFGE8, MFSD1, MGRN1, MGST1, MIA2, MIB2, MICU1, MIEN1, MIF4GD, MIPOL1, MKNK1, MKNK2, MKS1, MLPH, MLST8, MLX, MMADHC, MMS19, MOB4, MOBP, MOGS, MOK, MON2, MORN1, MOSMO, MPDU1, MPG, MPI, MPND, MPPE1, MPRIP, MPV17, MR1, MRPL21, MRPL23, MRPL34, MRPL4, MRPL52, MRPL55, MRPL9, MRPS25, MRPS7, MS4A6A, MSH6, MSI2, MSL1, MSRB1, MSTO1, MT1A, MT1F, MTA1, MTF2, MTFR1L, MTG2, MTHFD2, MTMR10, MTMR11, MTMR14, MTNAP1, MTSS2, MTX1, MTX2, MUTYH, MVP, MXI1, MXRA7, MYD88, MYG1, MYH14, MYL12A, MYL5, MYL6, MYL6B, MYL9, MYO15A, MYO18A, MYO19, MYOF, MZF1, NAA38, NAA50, NAA60, NAAA, NAB1, NAB2, NABP2, NADSYN1, NAGPA, NALCN, NAPG, NARF, NARS2, NAT9, NAXD, NBEAL2, NBPF10, NBPF11, NBPF12, NBR1, NCBP2, NCF2, NCK1, NCOA4, NDE1, NDRG2, NDRG3, NDUFA10, NDUFA11, NDUFA13, NDUFA3, NDUFAB1, NDUFB10, NDUFB4, NDUFB8, NDUFC1, NDUFS7, NDUFS8, NECAB3, NEDD4L, NEIL3, NEK2, NF1, NF2, NFATC3, NFE2L1, NFE2L2, NFIC, NFIX, NFKB2, NFKBIZ, NFS1, NFYC, NGEF, NGLY1, NICN1, NIF3L1, NIN, NINJ2, NINL, NIPA2, NIT1, NIT2, NKG7, NLRP1, NMB, NME1, NME1-NME2, NME3, NME4, NME6, NMRAL1, NOL12, NOLC1, NOP2, NOPCHAP1, NOSIP, NOVA1, NPEPPS, NPHP3, NPIPB4, NPL, NPRL3, NR1H3, NR1I2, NR1I3, NR2F2, NRDC, NRP2, NSL1, NT5C, NT5C3B, NTAN1, NTPCR, NUCB1, NUCB2, NUDT16, NUDT22, NUDT4, NUDT6, NUDT9, NUMA1, NUP62, NUP85, NUP98, NUPR1, NXF1, OAF, OAS1, OCEL1, OCIAD1, OCIAD2, OGDHL, OGFOD2, OGG1, OLA1, OPA1, OPA3, ORC4, OS9, OSBPL1A, OSBPL2, OSBPL7, OSBPL9, OSCP1, OXLD1, PACRGL, PACSIN3, PAFAH1B2, PAICS, PANK1, PANK2, PANX2, PAOX, PAPSS2, PAQR3, PARD3, PARL, PARVG, PATJ, PBX1, PCBP2, PCBP4, PCCA, PCCB, PCGF3, PCGF6, PCK1, PCK2, PCSK6, PCYT1A, PCYT2, PDCD10, PDCD5, PDE4DIP, PDXDC1, PECR, PELP1, PET100, PEX13, PEX16, PEX26, PEX5, PFDN5, PFKFB3, PFKM, PFN1, PGAP2, PGAP3, PGLYRP2, PGM1, PGM2, PGS1, PHB1, PHC1, PHETA1, PHKG2, PHLDB2, PHRF1, PHYH, PI4KB, PICALM, PIDD1, PIGL, PIGP, PIGQ, PIGT, PIGU, PIK3R3, PIP4P1, PIP5K1A, PITPNC1, PKM, PKMYT1, PKP4, PLA2G12A, PLA2G15, PLA2G6, PLAC9, PLBD2, PLCH2, PLD3, PLEKHA4, PLEKHA5, PLEKHG6, PLEKHH3, PLEKHJ1, PLLP, PLRG1, PLSCR1, PLXNC1, PML, PMS1, PNKP, PNN, PNPO, POC1B, POFUT2, POGK, POLD1, POLI, POLL, POLR2E, POLR2F, POLR2H, POLR2I, POLR2M, POLR3E, POLR3GL, POMGNT1, POP4, PPA2, PPCS, PPFIBP2, PPIL2, PPIL3, PPIP5K1, PPM1M, PPP1CA, PPP1R1A, PPP1R8, PPP2R1B, PPP2R5C, PPP3CB, PPP6R2, PPP6R3, PPRC1, PRDX1, PRDX5, PRIMPOL, PRKAB1, PRKACA, PRKAG1, PRKRA, PROC, PROZ, PRPF31, PRPF38B, PRPF40A, PRPF6, PRR13, PRR5, PRRX1, PRSS23, PRUNE1, PRXL2A, PRXL2B, PSENEN, PSMB5, PSMD2, PSMD9, PSME1, PSME2, PTBP1, PTGER3, PTGES3, PTOV1, PTP4A2, PTPMT1, PTPN2, PTPN23, PTPRF, PTRH2, PUM2, PUS1, PUS10, PUS3, PXK, PXMP2, PXYLP1, PYCR1, PYM1, QDPR, QTGAL, R3HDM2, R3HDM4, RAB17, RAB34, RAB35, RAB5IF, RAB6A, RAB7A, RABAC1, RABGGTA, RABL2B, RACGAP1, RAD51B, RAD51C, RALB, RALGPS2, RAMP1, RAN, RANBP1, RANBP3, RANGRF, RAP1B, RAP1GAP, RAPH1, RARA, RASGRP2, RBBP8, RBL2, RBM39, RBM4, RBM42, RBM47, RBM6, RBP1, RBP7, RCAN1, RCE1, RCHY1, RDH13, RDX, RECQL5, RELCH, RELT, RETREG2, RETSAT, REX1BD, REXO2, RFFL, RFXANK, RHBDD1, RHOA, RHOT1, RHOT2, RIC8B, RIN2, RIN3, RMDN2, RNASE1, RNASE4, RNASEH2C, RNF10, RNF115, RNF121, RNF135, RNF150, RNF167, RNF185, RNF19B, RNF207, RNF213, RNF220, RNF34, RNF41, RNFT1, RNH1, RNPS1, RO60, ROMO1, RPAIN, RPE, RPL13, RPL15, RPL19, RPL21, RPL22, RPL23A, RPL26, RPL27, RPL27A, RPL36, RPL38, RPL41, RPL6, RPL9, RPLP0, RPP14, RPP38, RPRD2, RPS15, RPS15A, RPS16, RPS2, RPS27L, RPS3A, RPS6KB1, RPS7, RPS9, RPUSD1, RRAS2, RRP12, RSRC2, RSU1, RTF2, RTKN2, RTN4, RTRAF, RUMY1, RUSF1, RUVBL2, RXYLT1, S100A13, S100A4, S100PBP, SAP30BP, SAT2, SCAMP3, SCLT1, SCLY, SCN11A, SCP2, SCRN2, SCYL1, SDC1, SDHAF2, SDHC, SDHD, SDR39U1, SEC11A, SEC13, SEC14L1, SEC14L2, SEC14L4, SEC22C, SEC23A, SEC24C, SEC31A, SEC61A1, SELENBP1, SELENOS, SEMA4G, SENP2, SENP5, SEPHS1, SEPSECS, SERBP1, SERINC2, SERP1, SERPINA1, SERPINA3, SERPING1, SERPINH1, SETMAR, SF1, SFI1, SFSWAP, SFXN2, SFXN5, SGO1, SH2B1, SHBG, SHC1, SHFL, SHISA9, SIDT2, SIGIRR, SIGLEC9, SIN3A, SIRPA, SIRPB1, SIRT2, SIRT3, SIX5, SKIC8, SLAIN2, SLC12A4, SLC13A3, SLC16A3, SLC19A1, SLC22A25, SLC25A23, SLC25A29, SLC25A35, SLC25A39, SLC25A41, SLC25A44, SLC25A45, SLC27A5, SLC29A2, SLC30A10, SLC35A3, SLC35D4, SLC35E2B, SLC35E4, SLC35H1, SLC37A4, SLC38A1, SLC38A4, SLC39A1, SLC39A11, SLC39A3, SLC3A2, SLC43A1, SLC44A2, SLC44A3, SLC46A1, SLC47A1, SLC49A3, SLC50A1, SLC5A6, SLC66A2, SLC67A1, SLC68A1, SLC6A9, SLC75A1, SLC7A10, SLC7A9, SLC8B1, SLC9B2, SLCO2B1, SLTM, SMAD6, SMAP2, SMARCA4, SMCO4, SMIM7, SMPD4, SMTN, SMUG1, SNAP23, SNAP47, SNED1, SNRNP200, SNRPA, SNRPA1, SNRPB, SNRPD2, SNRPN, SNW1, SNX5, SOCS2, SON, SOS1, SPATS2, SPATS2L, SPG11, SPI1, SPOP, SREBF1, SRP9, SRRM1, SRSF11, SRSF2, SRSF5, SS18, SSB, SSBP4, ST3GAL3, ST3GAL4, ST3GAL6, STAMBP, STAP2, STARD10, STAT5A, STAT6, STAU1, STK16, STK25, STK32C, STMN1, STOML1, STRADA, STX5, SUFU, SULT1A1, SULT1A2, SUMO1, SUMO2, SUOX, SUPT20H, SUPT7L, SV2A, SYF2, SYNE2, SYNE4, SYNRG, SYVN1, SZRD1, TAF12, TAF1A, TAF1C, TAF1D, TAMALIN, TANGO2, TANK, TAOK2, TAOK3, TAPBPL, TARBP2, TATDN3, TBC1D1, TBC1D15, TBC1D3F, TBC1D5, TBCD, TCEA2, TCF20, TCF25, TCF3, TCF7L2, TCFL5, TDRKH, TECR, TEDC1, TEPSIN, TFCP2, TFG, TFIP11, TFPI, THADA, THBS3, THOC5, THOP1, THRA, THUMPD3, THYN1, TIA1, TIFA, TIMCC, TIMM13, TIMM21, TIMM50, TIMP2, TIPARP, TJP1, TLE5, TLE6, TM2D1, TM4SF19, TM7SF2, TM9SF1, TMBIM6, TMC7, TMCO1, TMED5, TMEM107, TMEM120B, TMEM123, TMEM126B, TMEM134, TMEM135, TMEM147, TMEM150A, TMEM150B, TMEM161A, TMEM177, TMEM179B, TMEM18, TMEM205, TMEM208, TMEM218, TMEM223, TMEM230, TMEM25, TMEM254, TMEM258, TMEM39B, TMEM44, TMEM79, TMPRSS3, TMUB2, TMX3, TNFAIP2, TNFRSF12A, TNFSF12, TNFSF13, TNIP2, TNK2, TNPO2, TOE1, TOLLIP, TOM1, TOM1L1, TOMM40, TOR3A, TP53, TPM1, TPM3, TPM4, TPP2, TPRA1, TRABD, TRAF3IP3, TRAPPC1, TRAPPC2L, TRAPPC3, TRAPPC4, TRAPPC6A, TRIM5, TRIOBP, TRIP10, TRMT1, TRMT112, TRMU, TRNT1, TROAP, TRPM4, TRPT1, TSC2, TSC22D1, TSEN15, TSFM, TSPAN31, TSPAN8, TSPO, TST, TSTD1, TTC31, TTC39C, TTC9C, TTLL3, TTLL4, TUBA1C, TUBB3, TXNDC17, TXNL4A, TXNRD1, TYMS, TYROBP, U2AF2, UAP1, UBA3, UBA5, UBA52, UBAP2L, UBB, UBE2D3, UBE2E2, UBE2F, UBE2G1, UBE2G2, UBE2I, UBE2J2, UBE2Q2, UBE3A, UBE3B, UBL7, UBP1, UBR4, UBR7, UBTF, UCHL5, UCK2, UGGT2, UGP2, UGT1A1, UGT1A6, UGT8, UMPS, UNC13D, UNG, UNK, UNKL, UQCC5, UQCR10, UROS, USE1, USF2, USO1, USP22, USP25, USP3, USP39, USP4, VCPKMT, VEGFB, VEZT, VKORC1, VPS16, VPS26A, VPS29, VPS51, VPS53, VPS54, VPS8, VRK3, VWA5A, WASF2, WASHC3, WBP1L, WBP2, WDFY4, WDR18, WDR26, WDR35, WDR53, WDR62, WDR74, WNT7B, WRAP53, WSB1, WWOX, XPNPEP1, XPNPEP3, XRCC3, YAF2, YDJC, YIF1A, YIF1B, YME1L1, YPEL5, YWHAB, YWHAH, YY1AP1, ZBP1, ZBTB25, ZBTB7B, ZCCHC4, ZDHHC16, ZDHHC7, ZDHHC8, ZFAND6, ZFYVE28, ZGPAT, ZKSCAN7, ZMYM2, ZMYND15, ZMYND8, ZNF124, ZNF146, ZNF195, ZNF197, ZNF215, ZNF222, ZNF223, ZNF232, ZNF233, ZNF248, ZNF280D, ZNF283, ZNF302, ZNF317, ZNF33A, ZNF343, ZNF384, ZNF410, ZNF414, ZNF44, ZNF446, ZNF485, ZNF486, ZNF493, ZNF506, ZNF530, ZNF567, ZNF66, ZNF675, ZNF691, ZNF692, ZNF738, ZNF771, ZNF785, ZNF816, ZNF83, ZNF85, ZNF93, ZNG1B, ZNHIT3, ZSCAN2, ZSCAN20, ZSCAN30
